Source: Rummagene, which extracts columns of genes from supplementary tables. Genes are given as human symbols even where the study used another organism, and not in the table's order.

Genes (20): MYH2, IGF1, SREBF1, AKT1, MYOD1, MYH4, CD36, MYOG, SIRT1, ACACA, ACTB, CPT1B, PPARGC1A, MSTN, PPARG, PNPLA2, MYH7, MYH1, FASN, LPL
Column: Table_1.DOCX-1-Genes_symbol

Paper: PMC11813218
